Paper: PMC11269492
Source: Rummagene, which extracts columns of genes from supplementary tables. Genes are given as human symbols even where the study used another organism, and not in the table's order.

Column: 12311_2023_Article_1545.nxml-Table_1-Patient
Genes (31): CD2, FUT4, MME, CD28, CD36, ENTPD1, CR2, PECAM1, CD33, CD38, CD40, CD27, CD34, CD24, CD8A, CD22, ANPEP, FCER2, DPP4, CD19, CD6, CD7, ITGB1, CD9, CD5, ITGB2, CD37, CD14, CR1, TNFRSF8, CD4
